Paper: PMC7405909
Source: Rummagene, which extracts columns of genes from supplementary tables. Genes are given as human symbols even where the study used another organism, and not in the table's order.

Column: fonc-10-01088.nxml--Gene
Caption: head and neck cancer, were identified using Kaplan–Meier method and log-rank test (Figure 2, **Table 1**)  Univariate Cox proportional hazards regression analysis of the role of matrix metalloproteinases (MMPs) genes of head and neck cancer (HNSC)MMP25MMP8MMP19MMP1MMP14MMP10MMP3MMP24MMP13MMP7MMP15MMP27MMP17MMP16MMP9MMP20MMP12MMP2MMP21MMP11MMP23BMMP26MMP28MMP24OS
Genes (24): MMP21, MMP25, MMP8, MMP24OS, MMP3, MMP27, MMP17, MMP9, MMP24, MMP28, MMP15, MMP16, MMP12, MMP1, MMP19, MMP14, MMP20, MMP2, MMP10, MMP26, MMP7, MMP23B, MMP13, MMP11
